Paper: PMC10806268 (part 17 of 167)
Source: Rummagene, which extracts columns of genes from supplementary tables. Genes are given as human symbols even where the study used another organism, and not in the table's order.

Column: mmc5.xlsx-h_all_v2022_1_Hs_symbols-Unnamed_79
Genes (2151): A1CF, A3GALT2, ABCA1, ABCA13, ABCA3, ABCA4, ABCC1, ABCC3, ABCD2, ABCE1, ABCG8, ABHD15, ABHD2, ABHD4, ABL1, ACAD10, ACAN, ACAP2, ACE, ACER2, ACER3, ACHE, ACOD1, ACOXL, ACP4, ACSL4, ACSM6, ACTB, ACTL6A, ACVR1, ACVR1C, ACVRL1, ADAM17, ADAM29, ADAM8, ADAMTS16, ADAMTS18, ADAMTS5, ADAMTS6, ADAMTSL3, ADCY1, ADCY7, ADCY8, ADCYAP1, ADCYAP1R1, ADGRB1, ADGRE2, ADGRL1, ADH4, ADH6, ADIPOQ, ADORA1, ADORA2A, ADRA1B, ADRB2, AFAP1L1, AFP, AGAP2, AGER, AGO1, AGPAT2, AGT, AGTR1, AGTR2, AGXT, AHCY, AHI1, AIF1, AK5, AKAP13, AKAP5, AKR1B1, AKR1C1, AKT1, AKT2, AKT3, ALDH1A2, ALDOA, ALG2, ALKBH7, ALOX15, ANAPC10, ANAPC2, ANG, ANGPTL4, ANKFN1, ANKH, ANKLE2, ANKRD1, ANLN, ANO9, ANP32E, ANXA2, ANXA6, ANXA8, AP2A2, AP2M1, APC, APIP, APLNR, APOA4, APOBEC3B, APOBEC3G, APOC1, APOE, APOOL, APPBP2, AR, ARAP3, ARC, ARF1, ARF6, ARG2, ARHGAP17, ARHGAP32, ARHGAP35, ARHGAP45, ARHGEF10L, ARHGEF11, ARHGEF12, ARHGEF33, ARHGEF4, ARID1B, ARL11, ARL13B, ARL3, ARNT, ARPC3, ARRB2, ARSA, ARSI, ARV1, ASB3, ASIC2, ASIC4, ASNS, ASPA, ATG101, ATG14, ATG16L1, ATG7, ATG9B, ATM, ATP10D, ATP11B, ATP12A, ATP1A1, ATP1A2, ATP1A3, ATP2A1, ATP2B2, ATP2B4, ATP4B, ATP5F1E, ATP5IF1, ATP5ME, ATP6AP2, ATP6V0A4, ATP6V0B, ATP6V1D, ATP6V1E1, ATP6V1F, ATP8B3, ATPSCKMT, ATRNL1, ATRX, AURKB, AVP, AVPR1A, AVPR1B, AXIN1, B2M, B3GALT6, B4GALT7, B4GAT1, B9D2, BAAT, BABAM2, BAD, BAG3, BAIAP2, BANK1, BAP1, BATF, BAX, BBS12, BBS2, BBS4, BCAR3, BCL10, BCL2, BCL2L1, BDKRB1, BECN1, BGLAP, BID, BIN1, BIN3, BIRC2, BLM, BLOC1S1, BMP15, BMP2, BMP4, BMP6, BMP7, BMPR1A, BMPR2, BMS1, BMX, BNIP3, BNIP3L, BOD1, BOK, BORCS5, BPI, BRAF, BRCC3, BRD7, BTBD3, BTRC, BUB1, BUB1B, C1D, C1QBP, C1QTNF4, C2CD5, C5AR1, CACNA1C, CACNA2D1, CACNB2, CACNG8, CADM1, CADM4, CALCR, CALM2, CALM3, CALR, CAMK2B, CAMKK2, CAMKMT, CAMLG, CAMSAP3, CANX, CAPZA1, CARD16, CARD9, CARMIL1, CARMIL2, CASP3, CASP7, CAT, CATSPER3, CAV1, CAV3, CAVIN3, CBFB, CBLL2, CBR4, CBS, CBY1, CCDC117, CCDC124, CCDC51, CCL1, CCL13, CCL2, CCL20, CCL22, CCL24, CCL27, CCL3, CCL5, CCN2, CCND3, CCNE2, CCNG1, CCNYL1, CCR5, CCR6, CCR7, CCSAP, CCT2, CCT3, CCT6A, CD1D, CD200R1, CD226, CD247, CD274, CD28, CD33, CD34, CD36, CD38, CD3D, CD3G, CD4, CD47, CD6, CD68, CD7, CD79A, CD86, CDA, CDADC1, CDAN1, CDC14B, CDC26, CDC42EP3, CDCA5, CDH20, CDHR2, CDK2, CDK5, CDK6, CDKL3, CDKN1A, CDKN1B, CDKN2D, CEACAM1, CEBPB, CEBPD, CEBPG, CECR2, CELSR3, CENPN, CEP131, CEP135, CEP55, CEP76, CES1, CFAP157, CFAP52, CFAP65, CFAP96, CFH, CFP, CGREF1, CH25H, CHCHD1, CHCHD2, CHD7, CHEK1, CHFR, CHMP1A, CHMP1B, CHMP2A, CHMP4A, CHMP6, CHP1, CHP2, CHPF, CHRM5, CHRNA10, CHRNA3, CHRNA4, CHRNA6, CHRNA7, CHRNB1, CHRNB2, CHUK, CIB1, CIT, CITED1, CIZ1, CKMT2, CKS1B, CLASP1, CLCF1, CLCN3, CLDN1, CLEC7A, CLIC2, CLK1, CLN3, CLN8, CLNS1A, CLPX, CLSTN3, CLTCL1, CLU, CMPK1, CMTM3, CNGA1, CNN2, CNNM3, CNNM4, CNOT1, CNOT6L, CNOT7, CNP, CNPPD1, CNPY4, CNTFR, COG2, COG3, COL13A1, COL14A1, COL1A1, COL1A2, COL21A1, COL2A1, COL4A1, COL4A2, COL5A1, COL6A5, COL8A1, COLEC10, COPS9, COX14, COX15, COX7A2, COX7B2, COX8A, CPEB2, CPLANE2, CPQ, CPS1, CPT1C, CPTP, CR1, CREB1, CREB3L1, CRK, CRKL, CRMP1, CROT, CRP, CRY1, CRYAB, CRYGC, CSAD, CSF1, CSK, CSMD3, CSNK2A2, CSNK2B, CSRP2, CST1, CTBP2, CTDNEP1, CTHRC1, CTNNA2, CTNNB1, CTSB, CTSD, CTSL, CTSZ, CUL3, CUL4B, CUX2, CX3CL1, CX3CR1, CXADR, CXCL1, CXCL13, CXCL6, CXCL9, CXCR2, CXCR3, CYBB, CYBRD1, CYCS, CYP1A1, CYP1B1, CYP24A1, CYP27B1, CYP2E1, CYP2R1, CYP2S1, CYP3A7, CYP4A11, CYP4V2, CYP51A1, CYSLTR1, CYSLTR2, CYTH3, DAAM2, DAB2IP, DACH1, DACT1, DAPK3, DAXX, DBNL, DCAF12L2, DCAF17, DCP1A, DCP2, DCTN1, DCTN2, DDB1, DDC, DDI2, DDX19A, DDX21, DDX3X, DENND5A, DERA, DERL1, DGAT2, DGCR8, DGKQ, DHX15, DHX16, DHX36, DHX38, DHX9, DIAPH2, DIO2, DKC1, DKK1, DKKL1, DLAT, DLL1, DLX5, DMRT3, DMTN, DNAAF10, DNAAF4, DNAH2, DNAH8, DNAI3, DNAJB5, DNAJC4, DNAJC6, DNASE1, DNM2, DNMT3A, DOLK, DPEP3, DPF1, DPP10, DPY19L4, DPYD, DRD4, DSTN, DTNA, DTNBP1, DTX2, DUSP1, DUSP21, DUSP22, DUSP3, DUSP7, DVL1, DVL2, DVL3, DYRK1A, DYRK2, DYRK3, E2F3, EARS2, ECE1, ECT2, EDA, EDN1, EDN3, EDNRB, EFNA1, EFNB2, EFNB3, EFTUD2, EGR1, EHMT2, EIF2A, EIF2AK2, EIF2AK4, EIF2B5, EIF2S3, EIF4A3, EIF4ENIF1, EIF4G1, EIF5A, EIF5A2, EIF6, ELANE, ELAVL4, ELK4, ELOVL2, EMD, EMILIN2, EML1, ENDOV, ENG, ENO2, ENPP1, EP300, EPHA2, EPHA3, EPHA4, EPHA7, EPHA8, EPHB2, EPM2AIP1, EQTN, ERAP2, ERBB2, ERBB3, ERBB4, ERCC1, ERFE, ERI1, ESR1, ESRRA, ESS2, ETF1, ETFA, ETFDH, ETS2, EXO1, EXOC1, EXOC8, EXOSC10, EXOSC2, EYA1, EZH2, EZR, F2R, F2RL2, FAAH2, FABP2, FABP5, FADS3, FAM107A, FAM161A, FAM171A1, FAM20C, FANCD2, FANCM, FAR2, FAS, FASLG, FASN, FASTK, FBLN1, FBLN2, FBXL14, FBXO38, FBXO7, FBXW7, FCGR3B, FCN1, FCN2, FER, FERMT2, FERMT3, FES, FEZ1, FFAR2, FGA, FGF13, FGF2, FGF21, FGF3, FGFBP1, FGFR1, FGFRL1, FGG, FGL2, FGR, FHIP1B, FHL3, FIS1, FKBP1A, FKBP1B, FKBP4, FKRP, FLCN, FLNA, FLOT2, FMO4, FNIP2, FNTA, FOS, FOSB, FOSL1, FOXC1, FOXC2, FOXJ1, FOXK1, FOXN3, FOXO1, FOXO3, FOXP1, FOXP3, FPGT, FPR1, FPR2, FRAS1, FRMPD1, FRS2, FRYL, FSCN3, FSHB, FURIN, FUT4, FUT7, FUT9, FXN, FXR2, FXYD1, FYN, FZD4, FZD8, G6PC3, GAA, GABBR2, GABRA3, GABRB3, GAL3ST2, GALP, GAPDH, GATA1, GATA3, GATA5, GATA6, GATAD2A, GBA1, GBA3, GBP1, GCAT, GCC1, GCDH, GCH1, GCK, GCN1, GCNT2, GDF10, GDF2, GDF5, GDF6, GDNF, GEM, GFER, GFI1, GFPT2, GGA2, GGNBP2, GH2, GHRH, GHRHR, GINS2, GIP, GIPC1, GIPR, GIT1, GJA1, GLA, GLG1, GLI3, GLIS2, GLMN, GLUL, GNAI2, GNAS, GNAZ, GNB2, GNB4, GNG11, GNG2, GNG5, GNGT2, GNL3L, GOLGA2, GOLGA3, GOLGA4, GOLGA8H, GOPC, GOSR2, GP5, GPC4, GPD2, GPLD1, GPM6A, GPNMB, GPR108, GPR12, GPR132, GPR161, GPR176, GPR183, GPR21, GPR37, GPR37L1, GPR4, GPSM2, GPX1, GPX2, GRAMD2A, GRIA1, GRID2, GRIN1, GRIN2A, GRIN2C, GRIN2D, GRK3, GRK7, GRN, GSDMD, GSG1L, GSK3B, GSN, GSTM2, GSTM5, GSTO1, GSTP1, GTF2B, GTF2F1, GTF2F2, GTF2H1, GTF2H4, GTF2H5, GUCA1C, GUCY1B1, GUCY2F, GUSB, GYG1, GZF1, H2AB1, H2AC18, H2AC25, H2AC6, H2AC7, H2AC8, H2AJ, H2AP, H2BC14, H2BC15, H2BC3, H2BC7, H2BC9, H2BW1, H3-4, H3C12, H3C7, H4C1, H4C11, H4C12, H4C13, H4C14, H4C2, H4C4, H4C5, H4C8, H4C9, HAAO, HABP4, HACL1, HAS2, HASPIN, HAUS1, HAUS3, HAUS4, HAVCR1, HBA1, HBB, HBG1, HCFC1, HCK, HCN1, HCRTR2, HDGFL1, HECTD1, HECW1, HELQ, HELZ2, HEMK2, HES1, HES5, HEXA, HEXB, HEY1, HEYL, HFE, HGF, HHEX, HIF1A, HIKESHI, HINT1, HIPK2, HJURP, HLA-DMA, HLA-DMB, HLA-DOA, HLA-DPB1, HLA-DQA1, HLA-DRB1, HLA-F, HLA-G, HMGB1, HMGB2, HMOX1, HNF4A, HNRNPC, HNRNPD, HNRNPK, HOXA10, HOXA11, HOXA9, HOXB5, HOXB9, HOXC12, HPCAL4, HPGD, HPGDS, HPN, HRC, HRG, HS2ST1, HS3ST3B1, HSD17B10, HSD17B12, HSD17B4, HSD3B1, HSF1, HSP90AA1, HSP90AB1, HSPA1A, HSPA1B, HSPA5, HSPA8, HSPD1, HTR2A, HTRA1, HYAL3, IARS1, ICAM2, ICMT, ID1, ID2, IFI30, IFITM1, IFNA1, IFNA13, IFNA16, IFNA6, IFNA8, IFNB1, IFNG, IFNGR1, IFNLR1, IFNW1, IFRD1, IFT27, IFT54, IGF1, IGF1R, IGF2, IGF2BP1, IGF2BP3, IGF2R, IGFBP2, IGFBP3, IGFBP5, IK, IKBIP, IKBKB, IL10, IL12A, IL12RB2, IL13RA2, IL15, IL15RA, IL17F, IL1B, IL1RAPL1, IL21, IL22RA1, IL2RA, IL34, IL38, IL4, IL5, IL7R, IL9, ILK, IMMT, IMPDH2, ING2, INHBB, INHBE, INPPL1, INS, INSIG2, INTS5, INTS9, IPMK, IQGAP1, IRAK2, IRAK3, IRF4, IRF9, IRS1, IRS2, ISL1, ISLR2, IST1, ITGA10, ITGA2, ITGA4, ITGA6, ITGAM, ITGAV, ITGB1, ITGB2, ITGB3, ITIH6, ITPR1, JAK1, JAK2, JAML, JDP2, JHY, JPH2, JSRP1, KAT2B, KAT5, KAT6A, KBTBD8, KCNA2, KCNA4, KCNA7, KCNAB1, KCNB1, KCNE1, KCNE2, KCNG3, KCNH4, KCNJ13, KCNJ6, KCNN1, KCNN4, KCNQ1, KCNQ5, KCNV1, KDELR1, KDELR3, KDM4A, KDM6B, KDM7A, KEL, KHDRBS1, KHDRBS2, KHSRP, KIF18B, KIF1C, KIF2B, KIF5A, KIF5C, KIF9, KIFC1, KIT, KLF4, KLF7, KLHDC2, KLHL1, KLHL2, KLHL25, KLHL3, KLHL40, KLK6, KLK7, KMT5B, KPNA2, KPNA5, KPNA7, KRT14, KRT2, KRTAP21-2, KRTAP23-1, KRTAP4-6, L2HGDH, LACC1, LACRT, LAMA2, LAMA3, LAMP1, LAMP3, LAMTOR1, LAMTOR4, LARS2, LAS1L, LBH, LBX1, LCAT, LCE5A, LCLAT1, LDB1, LDHC, LDLRAP1, LEMD3, LEP, LGALS1, LGALS9, LGMN, LHFPL4, LHX6, LIFR, LILRB4, LIN7C, LIPM, LNPEP, LOXL2, LPAR1, LPIN3, LRP11, LRP2, LRP5, LRRC39, LRRC59, LRRC8A, LRRC8D, LRRK2, LRRTM3, LRTM2, LSM14A, LTA, LTBP2, LTBP3, LTF, LY6G6D, LYPD8, LYZL4, LZIC, MACF1, MAD2L1, MAL2, MALT1, MAN2A1, MAN2B1, MAP1A, MAP1B, MAP2, MAP2K1, MAP2K2, MAP2K4, MAP2K5, MAP2K7, MAP3K20, MAP3K4, MAP6D1, MAPK1, MAPK14, MAPK15, MAPK3, MAPK8, MAPK8IP2, MAPK8IP3, MAPK9, MAPKAPK2, MAPRE1, MAPRE2, MAPRE3, MARCKS, MARK1, MAX, MB, MBD4, MBIP, MBL2, MCCC2, MCF2L, MCM3AP, MDK, MECP2, MED1, MED25, MEF2C, MEFV, MELTF, MEN1, MEOX2, MET, METTL15, METTL16, METTL21C, MFF, MFSD12, MGARP, MGAT4B, MIB1, MID1IP1, MIMS2, MIOX, MKI67, MKKS, MKRN1, MLKL, MLLT3, MLST8, MMACHC, MMP8, MMS19, MNS1, MOB3A, MOG, MPO, MRGPRX2, MRM1, MRNIP, MRPL16, MRPL18, MRPL47, MRPL54, MRPS23, MRPS31, MRPS34, MSH2, MSTN, MT-CO1, MT-CO2, MTA1, MTA2, MTA3, MTCL1, MTCL2, MTG2, MTHFR, MTOR, MTSS2, MTX1, MUC1, MUC13, MUC17, MUC20, MUC4, MUSTN1, MVD, MYBBP1A, MYCBP2, MYCL, MYH6, MYH7, MYH9, MYL11, MYL2, MYL6, MYO18A, MYO3A, MYOCD, MYT1L, NAA10, NAA11, NAGLU, NAGPA, NAPA, NAPG, NARS1, NAV3, NCAPG2, NCK1, NCKAP1, NCKAP1L, NCOA1, NCOA2, NCOA7, NCR1, NDEL1, NDN, NDST1, NDST3, NDUFA5, NDUFA8, NDUFAB1, NDUFB3, NDUFB7, NDUFB8, NDUFB9, NDUFC2, NDUFS3, NDUFS8, NDUFV3, NECAB1, NECAB2, NECTIN2, NEDD4, NEIL3, NEK7, NELFE, NEO1, NEU1, NEU3, NEXMIF, NF2, NFATC4, NFILZ, NFYB, NFYC, NGDN, NHERF1, NHLRC1, NIN, NINJ1, NIPBL, NKAIN3, NKD1, NKX2-1, NKX3-1, NLGN1, NLRP1, NLRP12, NLRP3, NLRP5, NLRP6, NMD3, NME3, NNMT, NOD2, NOG, NONO, NOS1AP, NOTCH1, NPHP1, NPHP3, NPHS1, NPM1, NPPC, NPR2, NPTN, NR1H2, NR4A3, NRAS, NRCAM, NRP1, NSDHL, NSMCE2, NT5E, NTF3, NTF4, NTMT1, NTN4, NTRK3, NUDT10, NUMA1, NUP155, NUP210, NUP62, NUP62CL, NUP88, OAS3, OAZ3, OCRL, ODAD4, ONECUT2, OPLAH, OPRD1, OPRK1, OPRL1, OR1A1, OR1L8, OR1N1, OR2T4, OR4C16, OR52I2, OR8B3, ORC2, ORMDL3, OSBP, OSBPL5, OSBPL8, OSR1, OSTN, OTOL1, OTUB2, P2RX1, P2RX2, P2RX5, P2RY12, P2RY6, P4HA3, P4HB, PABIR1, PABPC5, PADI2, PAF1, PAFAH1B1, PAFAH1B3, PAH, PAK1, PAK2, PAK3, PAM, PAN2, PAPSS2, PARN, PARP1, PARP12, PARP9, PAX2, PAX5, PBK, PCK2, PCM1, PCNA, PCSK9, PDCD10, PDE1B, PDE4D, PDE8A, PDGFA, PDGFB, PDGFRB, PDS5A, PEA15, PELI1, PELP1, PEX5, PEX7, PF4, PGAM2, PGC, PGLYRP3, PHACTR3, PHF6, PHKG2, PHLDB1, PHLDB2, PHLPP1, PHOX2B, PI4K2A, PIAS3, PIAS4, PICALM, PIGN, PIGP, PIGZ, PIK3C2A, PIK3CA, PIK3CB, PIK3CD, PIK3CG, PIK3R1, PIK3R4, PIK3R6, PIKFYVE, PIN1, PINK1, PIP4K2A, PIPOX, PITX1, PIWIL1, PIWIL2, PJA2, PKD1, PKD2, PKDCC, PKHD1, PKIA, PKIB, PKLR, PLA2G1B, PLA2G2A, PLA2G2F, PLA2G3, PLA2G6, PLA2R1, PLAAT2, PLAUR, PLCB2, PLEC, PLEK2, PLEKHA7, PLEKHM2, PLET1, PLK1, PLK2, PLK5, PLP1, PLPP3, PLPPR4, PLPPR5, PLSCR1, PLTP, PLXND1, PMEL, PML, PMPCA, PNLIP, PNOC, POC5, POFUT4, POLA2, POLD1, POLG2, POLI, POLR2D, POLR2H, POLR3D, POMT1, PON3, PPA2, PPARA, PPARGC1A, PPBP, PPCS, PPIA, PPID, PPM1A, PPM1B, PPM1E, PPP1CA, PPP1R13L, PPP1R2B, PPP1R3B, PPP1R7, PPP2CB, PPP2R1B, PPP3CA, PPP3CB, PPP3R1, PRDM1, PRELP, PRKAA1, PRKAA2, PRKAB2, PRKACA, PRKACB, PRKACG, PRKAG1, PRKAG3, PRKCA, PRKCD, PRKCQ, PRKCZ, PRKD2, PRKDC, PRKN, PRMT2, PRNP, PROM1, PRPF19, PRPF31, PRPF6, PRRX1, PSEN1, PSENEN, PSG7, PSMA5, PSMA6, PSMB11, PSMB3, PSMB4, PSMB6, PSMB7, PSMB8, PSMC3, PSMC3IP, PSMD1, PSMD12, PSMD13, PSMD3, PSMD6, PSMD9, PSME3, PSME4, PSMF1, PSPC1, PSRC1, PTCH1, PTCH2, PTEN, PTGER1, PTGER2, PTGS2, PTHLH, PTK2B, PTN, PTPN1, PTPN11, PTPN18, PTPN2, PTPN22, PTPN23, PTPRC, PTPRT, PTTG2, PTX3, PURA, PUS1, PYCARD, PYGO2, QKI, RAB11A, RAB14, RAB17, RAB19, RAB21, RAB26, RAB27A, RAB35, RAB40A, RAB5B, RAB9B, RABGEF1, RAC1, RAC2, RAD23A, RAD51, RAD51B, RAD9A, RALA, RALGAPB, RANBP1, RAP2A, RAP2C, RAPGEF1, RARA, RARG, RASGRF2, RASGRP2, RB1, RBBP4, RBBP5, RBCK1, RBL1, RBL2, RBM15, RBM15B, RBM46, RBP4, RBP5, RBPJ, RC3H1, RC3H2, RCAN3, RCC1, RDH10, RECQL5, REEP1, RELA, REST, RFFL, RFTN1, RFX2, RGMA, RGMB, RGS14, RGS4, RHOA, RHOQ, RICTOR, RIPK3, RND1, RNF13, RNF139, RNF166, RNF180, RNF207, RNF31, RNF6, ROBO1, ROBO2, ROCK2, ROR1, RP1L1, RPA1, RPA3, RPA4, RPL10L, RPL11, RPL18A, RPL19, RPL26, RPL27A, RPL36AL, RPL38, RPL3L, RPL6, RPL8, RPP40, RPS14, RPS23, RPS27A, RPS28, RPS6, RPS6KA5, RPS6KB1, RPS8, RRAGA, RRM1, RSPH4A, RUNDC1, RUNX2, RXFP4, RXRA, RXRG, RYR1, S100A10, S100A6, S1PR5, SAA1, SACM1L, SAG, SAMD10, SAR1B, SARNP, SASS6, SAV1, SCARB2, SCIMP, SCN10A, SCN1B, SCN4A, SCNN1B, SCNN1D, SCPEP1, SCRIB, SCYGR3, SDC4, SDCCAG8, SDHAF3, SDHD, SEC24A, SEC31A, SECTM1, SELE, SELENOO, SELENOS, SEMA3F, SEMA4D, SEMA5B, SEMA6A, SENP1, SENP7, SEPTIN7, SERPINB1, SERPIND1, SERPINE1, SERPINE2, SERPING1, SEZ6, SF1, SF3B2, SFI1, SFN, SFPQ, SFRP1, SFRP2, SGO1, SGTB, SH2B1, SH3BGRL, SH3KBP1, SH3YL1, SHB, SHH, SHISA6, SHLD2, SHMT2, SIN3A, SIRPA, SIRT1, SIRT2, SIRT4, SIRT6, SIRT7, SIX2, SKIL, SKP1, SLAMF6, SLAMF8, SLC10A6, SLC12A5, SLC13A1, SLC15A4, SLC17A7, SLC17A8, SLC18A2, SLC19A1, SLC1A4, SLC1A7, SLC22A3, SLC22A6, SLC24A2, SLC25A10, SLC25A24, SLC25A31, SLC25A33, SLC25A38, SLC25A6, SLC26A11, SLC26A7, SLC26A8, SLC2A14, SLC2A6, SLC2A8, SLC30A8, SLC30A9, SLC34A1, SLC35A3, SLC35B2, SLC35D1, SLC36A1, SLC36A2, SLC38A1, SLC38A3, SLC38A5, SLC39A10, SLC39A6, SLC3A2, SLC43A1, SLC45A1, SLC4A2, SLC4A3, SLC51B, SLC5A8, SLC6A11, SLC6A13, SLC9A2, SLCO1C1, SLITRK4, SLITRK6, SLPI, SMAD2, SMAD4, SMAD5, SMAD6, SMAD7, SMARCA4, SMC2, SMO, SMTN, SMU1, SNAI1, SNAI2, SNAP23, SNAPIN, SNCA, SNCG, SNRPN, SNW1, SNX18, SNX21, SNX24, SNX3, SNX7, SOCS5, SOD1, SOD2, SORBS1, SORBS2, SORCS3, SOS1, SOX8, SOX9, SP1, SP100, SPAAR, SPARC, SPART, SPATA32, SPC24, SPCS1, SPIDR, SPINK4, SPINT3, SPN, SPRED2, SPTBN1, SPTBN2, SPTLC2, SPTLC3, SRC, SRD5A1, SREBF1, SREBF2, SRRT, SRSF3, SRXN1, SSUH2, ST14, ST6GALNAC2, ST8SIA4, STAG2, STAR, STAT1, STAT2, STC1, STMN1, STMN2, STMN4, STOML2, STRC, STUB1, STX7, SUMO3, SUN1, SUOX, SUPV3L1, SUSD4, SVIP, SWI5, SYCE1, SYCP2L, SYK, SYN1, SYNDIG1, SYNE1, SYNJ1, SYNJ2, SYNJ2BP, SYT11, SYT3, SYT6, SYT7, TAB2, TAB3, TACR1, TAF1, TAF7, TAF9, TAFA4, TAFAZZIN, TANC1, TAOK1, TARBP2, TARDBP, TARM1, TAS2R7, TASOR, TBC1D10A, TBC1D20, TBC1D2B, TBX1, TBX5, TCAP, TCF12, TCF7L2, TCN2, TCP1, TDRD10, TDRD9, TEAD2, TECR, TEKT2, TENM3, TENT4A, TENT5B, TERF2, TERT, TESK1, TET1, TFB2M, TFDP2, TFRC, TGFA, TGFB1, TGFB1I1, TGM3, THEM4, THG1L, THOC2, THOC5, THY1, TIAL1, TIAM2, TIMP2, TIRAP, TJP1, TJP3, TLE1, TLK2, TLN1, TLR2, TLR4, TLR7, TLX3, TMED1, TMED10, TMED2, TMEM108, TMEM11, TMEM131L, TMEM14C, TMEM41B, TMEM98, TMIE, TMOD3, TMSB10, TMSB4X, TMTC4, TNF, TNFAIP3, TNFRSF10B, TNFRSF11B, TNFSF11, TNFSF13, TNNI3, TNPO1, TOGARAM1, TOP2A, TOR1A, TP53, TPI1, TPP1, TPRG1L, TPRKB, TRABD2B, TRAF1, TRAF3IP2, TRAF6, TRAPPC12, TRAPPC2B, TRARG1, TRDMT1, TRIB3, TRIM16, TRIM22, TRIM24, TRIM28, TRIM32, TRIM39, TRIM58, TRIM67, TRIM9, TRIP12, TRMT1, TRMT10C, TRMT2A, TRPM6, TRPV4, TRPV6, TRRAP, TSC1, TSHR, TSPO2, TSPY2, TSSK4, TTC23, TTC8, TTK, TUBA3D, TUBA3E, TUBB, TUBB2A, TUBB4B, TUBB8, TUBGCP2, TUBGCP5, TUSC2, TWIST1, TWSG1, TXN, TXNL1, TYMS, TYSND1, U2AF2, UBA52, UBE2D1, UBE2J1, UBE2Q1, UBE2S, UBE2V1, UBR2, UBXN7, UCHL1, UCHL5, UCN, UGCG, UGT1A1, UGT1A9, UGT2B7, ULK1, UMOD, UNC13A, UNC13D, UNC5B, UPB1, UPP1, UQCRB, UQCRC1, URM1, USE1, USF2, USO1, USP14, USP15, USP17L24, USP30, USP37, USP47, USP6NL, UVRAG, UXT, VAMP2, VAMP7, VAMP8, VAPA, VASH2, VCP, VDAC1, VEGFA, VEGFC, VPS13D, VPS18, VPS26B, VPS4A, VPS52, VSIG4, VSIR, VSX1, WASF3, WBP4, WDR13, WDR19, WDR48, WDR5, WDR5B, WFDC13, WIF1, WNK1, WNK2, WNK3, WNK4, WNT1, WNT10B, WNT3A, WNT5A, WNT7A, WNT7B, WRAP53, WWP1, WWTR1, XCL1, XRCC5, XRCC6, YBEY, YBX3, YES1, YJEFN3, YME1L1, YTHDF1, YY1, YY1AP1, ZBTB1, ZDHHC2, ZDHHC8, ZEB1, ZFP36, ZFP36L1, ZFYVE16, ZFYVE9, ZMYND8, ZNF366, ZNF460, ZNF502, ZNF598, ZSWIM7, ZSWIM8, ZYG11B
